Paper: PMC13726393
Source: Rummagene, which extracts columns of genes from supplementary tables. Genes are given as human symbols even where the study used another organism, and not in the table's order.

Column: v1.xml-Table_2-Study_design
Genes (6): CDIPT, CMAS, CNTN3, CS, LIAS, MID1
